Paper: PMC7426018
Gene lists read by software from the paper's tables and supplementary files (Rummagene). Names were converted to human gene symbols, whatever the organism studied; row order is not kept.

Column: v1.xml-Table_2-Gene
Genes (11): B3GAT2, HMCN1, KCND3, IL13, EML6, TRPM6, IL1B, DAB1, CEP44, CTNND2, BTRC

Column: v1.xml-Table_2-Gene_1
Genes (11): MYO18B, GABRB3, LSP1, MSH5, ATG2B, CPT1C, PRMT1, TXNRD1, CDH5, PTPN2, SLC24A3

Column: v1.xml-Table_3-Gene
Genes (6): MSH5, LSP1, PTPN2, PRMT1, TRPM6, IL13
